Source: Rummagene, which extracts columns of genes from supplementary tables. Genes are given as human symbols even where the study used another organism, and not in the table's order.

Genes (6): ABCB1 ABCG2 SLCO1B3 SLCO1B1 ABCC1 ABCC2
Column: v1.xml-Table_1-Transporter_gene

Paper: PMC8135112
